Gene lists read by software from the paper's tables and supplementary files (Rummagene). Names were converted to human gene symbols, whatever the organism studied; row order is not kept.

Genes (8): C12orf57 C2 C3 C4A C5 C6 C7 C9
Column: 41598_2019_52756_MOESM1_ESM.docx-0-Parameters
Caption: both horizontally and vertically (i.e., the median error in location is ~0.5 km, Fig. **S1**)  Supplementary Information

Paper: PMC6838128
